Paper: PMC7080973
Gene lists read by software from the paper's tables and supplementary files (Rummagene). Names were converted to human gene symbols, whatever the organism studied; row order is not kept.

Column: IJB-17-e1748.nxml--Gene
Caption: in H. sapiens (BioGrid) database repository (http://www.esyn.org/ ) ( 24 ), some network measures (**Table 4**)  The network parameters of most connected genes inferred from BioGrid repositorySTK24PDCD10 *STK25AP2B1TERF2IP *BUB1BCENPE *FGFR1OP2TRAF3IP3G3BP2DDX10 *SLX4PRC1MAPK1
Genes (10): G3BP2, MAPK1, STK24, PRC1, STK25, TRAF3IP3, FGFR1OP2, BUB1B, AP2B1, SLX4
